Paper: PMC10295457
Gene lists read by software from the paper's tables and supplementary files (Rummagene). Names were converted to human gene symbols, whatever the organism studied; row order is not kept.

Column: biology-12-00760.pdf-0-Gene
Genes (5): FKBP5, GAPDH, GBP2, PTX3, S100A10
